Gene lists read by software from the paper's tables and supplementary files (Rummagene). Names were converted to human gene symbols, whatever the organism studied; row order is not kept.

Genes (1277): SEMA3C, TMEM222, ACAN, MZT1, COX7A2L, TRNAU1AP, HECW1, ARFRP1, HSF2BP, MYL6B, TPM2, SYP, RUFY1, ZSCAN2, MROH1, OPRL1, ZYX, SLC41A2, FBXO44, POU3F2, PSMG4, HSPBP1, DENND6B, PRSS23, SLC22A31, CSPG4, NEK6, METTL23, MMP14, NFKBIE, PCBP4, AMIGO2, LDB3, ZNF579, UHRF2, SF3A3, NME2, TMED7-TICAM2, PRNP, PDZD7, ENOX1, CIAO1, PPP2R3C, NDUFC2, SDC2, KARS1, HAVCR2, TCF25, NOD1, SCN1B, THAP3, DHRSX, EIF3G, RFESD, CDX1, APOF, C22orf39, PREB, CRELD1, CD81, MME, LSM5, IL3RA, PIGH, QTMAN, VPS28, DARS1, ERCC1, SERTAD1, JAM3, STIMATE, TMEM239, MMP16, CAPZB, IMPDH1, DCBLD2, TPI1, AIF1, OSGIN2, KLHL1, SCN2B, ALX4, FSCN1, IMMP2L, DEFB132, SURF4, PDGFC, ENTPD1, ENC1, KCNJ8, LRRTM4, RPL31, CTLA4, YIF1A, CALD1, AGTRAP, ADAMTS15, TIPE2, DGKZ, QDPR, TAF12, ARPC4, ACTN2, INSIG2, AK4, SERF2, CCL4L2, CALM3, TBX1, LYL1, CTDNEP1, FEZ2, PES1, S1PR2, FTCD, IGBP1, AGAP3, THBS3, MRPL40, RPS25, SNX14, ENGASE, PLA2G5, CHN1, CDC42EP3, GRP, PTPRO, LILRB3, RWDD3, DLC1, GREB1L, SEC22C, SUMF2, ANAPC15, PDIA3, RGS16, LAPTM5, HTRA3, NUDCD1, PAAF1, SLC28A1, TTC38, NELFE, TRAPPC2L, DPM2, VIPAS39, ABCB8, LMAN2, LMBR1L, LMCD1, DAPK3, XIRP2, XKR9, MPP1, CCT6A, CDC26, HSPB2, TSPAN4, TMEM120B, PDIA4, FAM220A, LIX1L, SEC14L2, QTGAL, HOXC4, WTIP, ITGA11, NEU1, PABPN1, FERMT2, ZNF692, COL5A3, MFAP2, ZDHHC8, ZDHHC22, ENTR1, CFL1, SFRP2, POLD4, NREP, UCN2, NCLN, CTHRC1, CWC15, CDH2, ITPK1, SPECC1, LRRN4, SMS, COL5A1, TTLL11, DOK1, MYO18B, PSAP, CDC25C, MZT2A, FJX1, SLC12A5, RILPL1, ANTXR2, PSG6, ZNF444, B3GALT6, RPL34, CCL4, NSUN5, NUDT3, C10orf71, PPP2R1A, COL4A2, RNF220, CORO2B, INF2, PSG9, MFGE8, PHLDA3, FSTL3, TGFB3, B4GALT3, JMJD6, COL1A2, MYOZ3, PDE4DIP, C19orf12, FN1, STK32B, TMEM53, ITGA5, EMC1, ELAVL4, CCBE1, PDCD1LG2, MYBPHL, SCCPDH, MXRA5, C11orf68, HMBS, ENY2, ADAMTS16, ADAM12, MZT2B, BTN3A2, COL5A2, SSR3, FUNDC2, MRAS, RNASEH2C, NFATC4, GLRX5, COL4A1, SPARC, CST3, ATP8A2, TIMP2, AP5Z1, MIF, SPG7, PMF1-BGLAP, C8orf76, GBGT1, COMMD9, HABP4, UCN, COL6A2, RNF14, ELOVL3, IL11RA, SLC39A3, SEC11A, RARS1, GPSM3, TPM1, BBS2, LAT2, HSF1, RPS2, VTI1B, C1QB, IVNS1ABP, TAFA3, ALDH1B1, RMDN1, SAMD14, STK25, SMLR1, BAK1, DACT3, DVL1, CDC37, BTBD6, GNB1, FBXO17, ADCY1, MRC1, CISD3, LILRB4, COMMD7, MAPK11, KCNU1, PACS2, PTK7, ELOF1, ARL4C, MRPS33, MTX2, CNN1, LARP6, PNPLA4, CTU1, TXNDC12, IAH1, HAPLN3, TRMT2A, POSTN, GLB1, SLC52A2, MMP2, VAC14, MAP7D3, SDHAF2, ACTC1, STAC, ZNHIT3, XIRP1, POLN, KCND2, TWIST1, SLC38A6, CD276, TCTN3, RBM4B, NTMT1, ATP5F1E, SLC7A7, SIGLEC1, GAL3ST1, RPS24, DOK2, HHIPL1, BCAP31, IER5L, CCDC102A, BSG, GNB1L, POLR2L, CPXM1, OAZ2, EMC8, TADA3, PPP1R18, LMOD3, CD33, RTN4R, VCAN, EPOR, PLEKHO2, RIPK2, PSMA1, POFUT2, SND1, GEMIN6, RAB20, POLR2J, TRDN, SLC35F3, ASGR1, EMC4, PDPN, AK1, RWDD1, MSANTD1, CD300LB, PEX16, MAGOHB, SNTB1, ASPHD2, HRCT1, FLRT3, ANXA6, COL8A1, TNFRSF14, SLC39A13, LILRA5, IFT43, SFXN3, MTFP1, HIBADH, KCNC1, DHRS12, CYS1, UBA52, OLIG2, CDK10, RRAGA, AP2A2, DCBLD1, PLA2G15, KLF17, VEPH1, ATAD3B, PPP1R12C, PSORS1C1, TPD52L2, STX2, AKIP1, SH2D5, EHMT2, RPE, SRM, BCL7C, ATP5IF1, LOXL2, CTSV, MAPK12, RPUSD4, TMEM130, RRP7A, DNAJC8, CKLF, NKAIN4, SLC11A1, CYP46A1, PDE1B, RNF166, CCDC71L, RBM46, GEMIN2, CD68, CASP1, GJC2, CNPY1, RER1, CST6, MARCKSL1, C1QTNF6, SLC17A8, UQCC2, PNKD, MSC, ART3, COMTD1, STX18, ITGB1BP1, TMCC2, ZNF341, UBE2F, SUB1, SLAMF8, F2R, MPO, MTCH1, RPS14, CEP57L1, EDNRA, EI24, SART1, MRPS23, GLS, ZSWIM7, CDC16, PMM1, TRIM36, BIRC5, MAPT, EIF2B2, SIGLEC7, TUBA1A, POT1, CRIPT, WDR89, ZFTRAF1, ACVRL1, MDFI, GOLT1B, DDX27, SCLY, SYS1, PTX3, SCG5, CTSC, TMSB10, MSRB3, IBSP, ACTN1, BAIAP2L2, RPS20, SOX11, TMEM18, ITGA1, ZP4, SLC6A17, CLPB, FFAR3, NME3, TMEM176A, AMPD2, RHOD, YIPF3, MRPL11, LACTB, TMEM92, CPNE4, GALNT6, COLGALT1, CERS1, PDCD5, NUDC, PSMA5, AP1M1, SLC6A7, DPH3, PPEF1, BUD31, GDPD5, TMEM121, PMEPA1, CHID1, SH3RF3, TRMT112, WDR70, ST6GAL2, AHCY, ST3GAL6, SLC2A3, KIAA2013, TMEM208, THOC5, TRPM2, LAMP5, TXNDC9, RASSF4, TMEM198, POMP, KDELR3, NAT14, ANGPTL4, ADAMTS2, DSCAM, TK2, GRIA2, ASB10, AKR7A2, CD300C, MSR1, RPS15A, COL18A1, HSPA12B, TMEM233, MFAP5, PARVB, TP53RK, SPATS2L, CEBPB, FKBP1A, HIC1, TMEM150B, HM13, NPC2, NUCB1, NECAP2, BRMS1, BCKDK, RFTN1, ZNF428, AMZ1, RETN, PRPS1, ACP2, PTPRR, SLC12A4, TMED1, GTF2H5, PLEKHF1, KIAA1755, PFDN1, DCTN3, BABAM1, KIF2C, ERCC2, AKNAD1, SERGEF, NXN, CD59, KDELR1, RPL37, GPX1, TMPRSS6, QPCTL, ARMC9, MAN1B1, PIP4K2B, PRPF31, KDELR2, SGIP1, CALHM5, PPFIA4, RPL28, CDH12, SRP14, CCDC148, MRO, PKNOX1, MXRA8, LST1, RET, EBF2, MEA1, RBPJ, GPANK1, MARCHF10, PPT2, COMMD6, PAEP, KLC1, SYT7, MRPL1, PRKCSH, SLC1A6, CYGB, BIVM, APLN, MED15, ORC5, LHX5, SLC66A1, TMEM120A, TBC1D19, PROCR, PRELID1, WIPI2, CDPF1, RPS3A, TAF1D, MECR, SLC39A7, TRMU, DNAJB2, HSPA12A, SSB, CPA2, C8orf34, ZNF865, CSRP3, DALRD3, SAYSD1, LCAT, GLI3, GABRD, SMYD5, PMP22, NUTF2, ST13, TUBB, FAM78B, DPY30, UBTD1, THBS2, PEA15, CCK, RANBP1, EPHB2, TNFSF12, COA4, SLC24A2, ADISSP, C1R, EIF3F, SERPINA6, VXN, TXNDC15, VENTX, CCDC116, RPL22, RGS10, AP1S2, TSEN34, ALPK2, PRDX5, RSL24D1, CYP27B1, ZNF22, CRX, HEYL, SLC26A6, ZNF580, DRP2, SYNDIG1L, RPS17, CCL8, CCDC124, LINGO1, SAMD11, WT1, B3GAT3, PSMA2, HNMT, CLRN3, BOD1, ASB4, C1orf216, ANG, TRIM32, DGAT1, ACSF2, NUDCD3, INTS1, CD163, PPIE, BRINP2, TXNDC17, MARCHF4, RPL26L1, PLEKHO1, FLRT2, VEGFB, RTF2, PTPMT1, NUP85, ATG10, ADARB1, FASTKD4, PRUNE2, ST8SIA3, TXN2, FCGR2A, TMEM74B, ST3GAL5, DYNLRB1, C12orf57, NAP1L1, ACAT1, PBDC1, RNF215, SLC29A1, POP4, LGALS12, ESM1, TMEM138, POLR2G, VKORC1, ADAMTS14, CNPY4, CTBP1, FHOD1, FZD2, CALR, APBA3, OLFML2B, LYSET, OLR1, DCUN1D5, SEC13, PKIG, CD63, PLXDC1, TMEM26, GNAI2, CA5A, NUP93, PLAU, RGS19, PODNL1, HLX, EIF2S2, POC1A, NANOS2, CPA5, TEX30, ADAMTS12, PHOX2B, FHL2, OSM, MANBAL, EMC10, PIP4P2, GOSR2, PCDH12, SLC9A5, CACNB1, RPL13, FKBP10, ATP6V0B, FKBP3, HVCN1, RPL36A, SGCB, ZDHHC24, ARFGAP1, SYPL2, CMBL, CD300A, DBN1, BIN1, LMAN2L, HSPA5, RXRG, ACTR1A, EID2B, BEST3, FSTL1, SEPTIN4, FAM3A, EIF3I, CTNNA3, OBP2A, TRIM27, ENPEP, TTPAL, ACE, RANGRF, TMEM9, STX1A, AXL, TTYH3, DNLZ, STXBP1, ST3GAL2, ATCAY, CHLSN, ZCCHC17, CD1D, TANGO2, PIN1, NOX4, SIRT3, SPOCK1, KATNAL1, SMPD1, DECR2, MED19, PRR16, SNX17, HOXD3, COTL1, ALKBH3, AP1S1, DAGLB, SLC45A1, MAD2L2, SLC17A6, DDN, MUS81, MTCH2, SUMO1, CSGALNACT2, RPL11, CEP89, SMYD3, RAMP1, PARP12, EIF4E2, ANP32A, MICOS10, GEMIN7, RASGRF1, GEMIN8, PARVA, DSEL, TRMT61A, HOXA11, GPATCH3, RASD2, FLT4, MEIS3, TNF, ASPNAT, FKBP8, MARVELD1, DCUN1D4, EOLA1, ACOT8, LY86, SDC3, METAP1D, KCNMB4, C19orf53, SNRPD3, C1orf52, PEX14, CLEC11A, UBE2QL1, RPS27L, MYOM3, THY1, NRBP2, LRRTM3, CD80, PGP, KLK2, TNFRSF12A, TBXA2R, TMEM223, RPS3, FRS3, YIF1B, NEK3, FXYD5, MCTS1, TXNDC2, C11orf96, TMEM234, TCIRG1, LMX1B, MSRB2, EXTL2, NAV3, HEMK1, VOPP1, EDA2R, GADD45G, ATP6V1G2, B3GNT4, CLN5, EXT1, MFSD12, SNRPE, SPG21, PDGFA, ATOX1, FABP7, CD86, SLC35A1, CAMK2A, SDF4, LY6K, ENTPD6, DMPK, TMED3, LAMTOR5, MYOD1, FAHD2A, STK32C, PTDSS2, CLEC5A, SDF2L1, RNF121, PPP1CA, OSCAR, TOMM22, CTSL, HLA-DRB5, C1orf122, IMP4, ANKRD54, HS1BP3, METTL5, RGS20, MRGBP, SLITRK6, SHFL, RPL32, AHSA1, PRKAR1B, CKAP4, POFUT4, DPH5, RRP8, STX10, HK3, IGSF21, DRAM1, NSMF, LRRC17, PRAF2, EIF5A, SMIM21, TMPRSS7, CRELD2, RASL10B, LRPAP1, TBC1D24, SLC2A4RG, APLNR, CDC25B, PSMD13, P4HA2, HEXA, ASAH2B, MRC2, NUB1, RPL27A, PPP3CB, TMEM101, INPPL1, ADPRS, TM2D3, TREM1, CHN2, FEZ1, OR51E1, C1S, TCOF1, UBE2C, RHOBTB2, CDC34, SRI, COX16, ARL3, PHC2, SCARF1, CLMP, CAPG, MRPL52, MAF1, SPOCD1, CBX3, TXNRD2, CCL3L3, DNM3, MTUS2, CIB2, YBX1, TRPA1, NME7, ST8SIA2, NAA10, PDRG1, MGAT1, PSMD9, POMT2, EXTL1, OGG1, NAT9, CMKLR1, PFDN4, ZBTB46, GNAS, IFT20, SLC41A3, SERPINE1, GRINA, SETD3, MICA, PUSL1, GPX8, GNA12, ACRV1, ATP6AP1, CCDC9, DYRK3, NSMCE1, PLXNA3, VGLL2, ARSA, PIN4, CCL13, CLEC4A, COL3A1, KLHL25, SSR2, GDAP1L1, OSTM1, SHANK1, BET1, UBE2E3, NAALADL1, SYAP1, DEF8, PARVG, BOK, PLOD1, COA5, HAUS7, SERPING1, SLC25A17, TRIM3, POLR1D, SAR1A, ACTR10, CTSB, C14orf119, SLC45A3, TMEM150A, CPQ, C3orf18, PSMC3, CCRL2, MYT1L, BGN, SNAI1, MDGA2, SNRPB2, FCGRT, RPP25L, CD300E, UQCR10, LYAR, MRPL17, SMOC1, LEMD2, BMP5, STEAP3, PRSS56, B4GALT7, PSG1, LAMA4, TMED9, RHEB, NTM, DCLK3, ADTRP, PXDC1, STMN3, PDLIM7, TRIL, CCDC102B, PROC, FRMD5, KRABD4, RAB3IL1, GPC6, FAH, TMEM106A, GZF1, PWP1, JAGN1, PLOD3, HSP90AB1, PLCG1, BRF1, EIF1AD, CRLS1, EEF1D, SYNJ2BP-COX16, CAMLG, GOLM1, MARCKS, CLTCL1, AMPH, IGDCC4, PDE7A, BNIP3, ARF5, RPS29, CYTH3, SNRNP70, ATP5MF-PTCD1, PPIH, GJC1, CPA4, PGM2L1, CRIP2, SLC29A3, COPZ1, CDH4, JPH2, RAPSN, ALOX5AP, MS4A4A, GPR180, SMIM20, IDH3G, BCAS4, AP2M1, PVR, TBXAS1, RASSF1, RPL10, UBE2L3, ITIH4, RALY, EMX2, JKAMP, COL1A1, MMS19, DGUOK, FBXO10, MYL1, DISP2, FKBP7, TLCD5, NUBP2, AP2S1, SLC75A1, GRID2, SUPT3H, P2RX6, KIF17, SIRT6, PFDN5, AIMP2, ABCD4, RSPO3, LAS1L, LZTR1, HYCC1, CCL3, BEND6, GRM4, FBXO2, VSIG4, CYP19A1, EGFL7, H2AZ2, TEX19, POLR1E, CCDC28B, IKBIP, FBXO31, GJD2, CYRIB, CDADC1, SH3KBP1, SLN, STARD3, RANGAP1, ST6GALNAC6, LY6E, ZNF593, SMTNL2, CALM2, LAMTOR1, TFPT, CNPY3, SLC19A1, PPP1R27, WDR91, SLC25A1, PHYHIPL, WHR1, SNRPG, GLIPR2, MXD4, RTCA, AGPAT4, DDT, YKT6, GIPC3, FRA10AC1, MYF6, SH2D2A, FPR3, CALU, PSRC1, MRPS18B, KCTD12, RIC8A, MATN3, AATF, VEGFC, FAM43B, LPCAT1, SLC45A2, CMTM3, LHX1, CCDC127, TBL2, ATAD3A, C19orf44, GUCA1A, STARD13, C3orf80, ABCC12, DIRAS1, RCN3, DNAJA1, WNT7A, ILKAP, PPIA, TDRD9, ECI2, RBP1, MOB3A, PHB1, IL27, SGCD, NFE2, GALNT2, P4HA3, ENG, COL13A1, TBX15, CARD16, ADAMTS6, MMP13, TENM3, CSF1
Column: 12672_2025_3784_MOESM2_ESM.xlsx-Table_S1-Unnamed_1

Genes (1278): FHOD1, PNKD, LMX1B, MRPL11, COTL1, GRIA2, LRRTM3, PLA2G5, DGUOK, PSMA5, RGS16, NUB1, KIAA2013, DCLK3, RPS27L, GPATCH3, CYRIB, CHLSN, RANBP1, TRMU, RPL31, POSTN, PPIH, PSRC1, TMEM120B, SLC45A1, MMS19, SUB1, RGS20, TBXAS1, CFL1, SEC22C, SLC6A17, NANOS2, DLC1, TMEM18, RPL27A, CMTM3, YIF1A, PFDN4, MRPL17, IBSP, CTDNEP1, COL8A1, ACTR1A, GLI3, SGCB, MYOZ3, PSORS1C1, TRDN, SLC24A2, CIAO1, C11orf96, YIPF3, IMMP2L, AATF, SLC41A3, ST3GAL2, MATN3, PARVB, EHMT2, FRS3, DYRK3, ADCY1, VEGFB, MS4A4A, BAIAP2L2, SPARC, TXNRD2, SLC12A5, CASP1, SLC29A1, PREB, ITPK1, CBX3, HHIPL1, HAPLN3, SERPINE1, ENTPD1, PTPRR, PES1, CLEC5A, IGBP1, C1orf122, SPOCK1, CD68, EIF3G, MED15, CALU, ZSCAN2, CYP46A1, AKNAD1, ABCD4, GJC2, STK25, RNF121, RFTN1, PRSS23, DSCAM, PPP1R27, RBM4B, RGS19, ST13, RAB20, MARCKS, CDC16, ILKAP, BUD31, TFPT, UBE2E3, MRGBP, ARL4C, TPM1, KIAA1755, PDRG1, SUPT3H, LAMP5, TMEM150B, RXRG, ADARB1, CD81, MRO, LAT2, ST8SIA2, RPL13, RPL28, GEMIN6, COL5A1, PRDX5, TBXA2R, AHCY, CCDC127, DPH3, MEIS3, METAP1D, ST3GAL5, BABAM1, TMEM176A, LZTR1, CDK10, SLC66A1, ZNHIT3, SHFL, QDPR, PUSL1, GBGT1, DGAT1, FJX1, LST1, C19orf12, TMED3, CHN1, SLC25A17, SLC26A6, ATP6V0B, COMMD7, TMED9, HSPA12B, NXN, ENPEP, ITGA5, EMC1, RPS29, ATOX1, RRP8, MYL1, MYL6B, BOD1, GTF2H5, RBM46, CD300A, PPP3CB, SLN, DYNLRB1, SDHAF2, VKORC1, ITGA11, CCL4, NUDCD1, AGAP3, FSTL3, RIPK2, PAAF1, MFAP5, NUTF2, CKAP4, AP5Z1, TMEM239, CDADC1, CDC37, S1PR2, HYCC1, MTCH2, GLS, ANP32A, GNB1L, VSIG4, RCN3, B3GAT3, COX7A2L, PKNOX1, PSAP, B4GALT7, SNX14, ADAMTS2, SCCPDH, IL3RA, C1QTNF6, CNPY3, SLC35A1, THOC5, RSPO3, DNLZ, CCL3L3, ANGPTL4, STEAP3, TXNDC2, CD86, VXN, TIPE2, AMIGO2, RAMP1, PHLDA3, ACE, TMCC2, C1QB, IGSF21, SAMD14, RASL10B, VCAN, EIF4E2, PSMC3, DPY30, FERMT2, SSR2, MYF6, LRRC17, ADAMTS15, THBS2, GDPD5, CHID1, CDC25B, COL4A2, RMDN1, SPG21, TMEM120A, NECAP2, TMEM92, CLRN3, PIP4P2, ENC1, RER1, RARS1, TCOF1, TMEM106A, MECR, BOK, RPS2, C3orf18, SIRT6, CEBPB, AKR7A2, ATP6AP1, CA5A, APLNR, FLRT3, LAS1L, ARSA, MPP1, RET, MMP14, LEMD2, EGFL7, KLF17, RETN, BIRC5, FAHD2A, SMYD5, ANTXR2, PWP1, CSGALNACT2, MMP13, TP53RK, PPP1R18, PFDN1, BRMS1, FAM220A, CCL4L2, LACTB, AP2S1, GREB1L, TTYH3, TWIST1, STX18, SLC39A7, SLC17A8, GIPC3, CTNNA3, INTS1, MCTS1, GPSM3, CCDC148, MAN1B1, ESM1, GEMIN2, IER5L, RPP25L, MROH1, XIRP2, THAP3, PEX16, TRPM2, SLC9A5, LAMTOR1, POMT2, SAMD11, ELAVL4, SLC45A2, FZD2, NREP, ST8SIA3, ATP6V1G2, COL4A1, CLEC4A, GEMIN7, EXT1, OR51E1, PVR, FBXO44, TMED7-TICAM2, IFT43, HIC1, CD63, TRAPPC2L, LAMA4, SEC11A, SIGLEC7, NOD1, KCNC1, VOPP1, PBDC1, ZYX, GAL3ST1, TMEM130, CCDC28B, NAP1L1, LMAN2L, CNN1, AGTRAP, CYTH3, ELOF1, MANBAL, STMN3, MAPK11, TRMT2A, INSIG2, GNA12, QPCTL, AP1M1, EEF1D, COX16, OPRL1, BCL7C, HABP4, RANGAP1, CAMK2A, TNFRSF12A, SERTAD1, INPPL1, GOLT1B, CALM3, PROCR, ANG, TAF1D, SLC7A7, GUCA1A, LILRA5, LRRN4, FXYD5, SMTNL2, C10orf71, MARVELD1, EBF2, MFGE8, SEC14L2, C11orf68, POLR2J, CPA5, MOB3A, LIX1L, GPANK1, TRMT112, SNX17, EIF3I, IGDCC4, PLEKHF1, NEK3, BRINP2, ELOVL3, C19orf53, EPOR, MICA, COA5, MEA1, PDCD1LG2, COMTD1, OSCAR, ALDH1B1, SMLR1, PTDSS2, NAALADL1, UHRF2, CTHRC1, CKLF, ECI2, GRID2, BTN3A2, TOMM22, PDGFA, SIRT3, CDC34, NUDT3, CIB2, UBE2F, PHB1, EXTL2, PGM2L1, SLC45A3, DNM3, SUMO1, CRIP2, RGS10, PRNP, ACOT8, NELFE, LRRTM4, TNFRSF14, TNFSF12, CD59, MXD4, LPCAT1, SNRPG, PLAU, SLC2A3, ATCAY, KLHL1, ACAN, SLC28A1, RBPJ, PTK7, PLA2G15, C8orf44-SGK3, NFKBIE, ZSWIM7, SPOCD1, PDLIM7, POP4, ACRV1, STK32B, CAPG, CCDC9, GPX1, TGFB3, LHX1, DCTN3, TMPRSS7, XIRP1, RPS14, TLCD5, RHEB, TRIM27, DNAJA1, TMEM138, AP1S1, PLOD3, CDH12, ADPRS, POLR1E, ZDHHC8, DENND6B, LAPTM5, CTBP1, S1PR3, PDGFC, NAT14, RPL10, CPNE4, KRABD4, EDNRA, PPIA, EPHB2, FASTKD4, YKT6, PMM1, CALHM5, TAF12, PDE1B, CRELD2, CTSV, AMPD2, TMEM223, CALM2, MRC1, MME, KIF2C, CACNB1, ADISSP, POT1, MAD2L2, FBXO31, MRPS18B, ZBTB46, JAM3, SETD3, SMPD1, SEMA3C, IDH3G, NKAIN4, NOX4, GPX8, VEGFC, SMIM21, CTSC, CCT6A, PIP4K2B, AK4, SPG7, AXL, SNRPB2, ARMC9, PRUNE2, NSUN5, COL1A2, SSR3, RUFY1, PLOD1, PLCG1, UBTD1, SMYD3, C14orf119, FKBP10, P2RX6, RAPSN, RASGRF1, SYNDIG1L, NME7, NUDC, EIF3F, ASB4, SDF2L1, ALX4, SNRPD3, SLC6A7, NUDCD3, CEP89, KIF17, PARVA, B3GALT6, ACAT1, CLTCL1, ATP5MF-PTCD1, SH3KBP1, ART3, TRNAU1AP, AIF1, SMS, SDC3, GPC6, KDELR1, GLIPR2, ARFRP1, PIN1, RRP7A, HOXA11, DDT, SCN1B, C12orf57, SRM, NTMT1, DRAM1, SLC2A4RG, RPUSD4, PTX3, PDCD5, PSMD13, LY86, DECR2, OLFML2B, SYAP1, HSPBP1, MAF1, AK1, GALNT6, GOSR2, HOXD3, METTL23, SCN2B, RTF2, ASPHD2, DISP2, FFAR3, FRA10AC1, RPS20, PPP1CA, ZDHHC22, JPH2, HEYL, PLEKHO1, FTCD, COMMD9, CLMP, RBP1, F2R, BCAS4, FBXO17, PMEPA1, RPE, TXNDC9, ARPC4, KDELR3, BGN, BBS2, CCL8, POLN, TTC38, CAMLG, PCDH12, SERPING1, GLB1, ACTR10, CD276, GOLM1, MRPL40, TNF, RAB3IL1, MED19, NBL1, SURF4, CLEC11A, AHSA1, CCDC124, TANGO2, SH2D2A, RNASEH2C, ATG10, ZP4, PPIE, SGCD, RNF215, IL11RA, GPR180, TMED1, DIRAS1, EID2B, MYBPHL, EMC4, TBC1D24, TBX1, NTM, DDX27, RPS15A, HSPB2, MXRA8, PSG6, PSG9, XKR9, SERGEF, ZNF22, GALNT2, NSMF, PDE4DIP, FAH, SLITRK6, CPA2, PKIG, WDR70, ENY2, ENTR1, SUMF2, FAM78B, INF2, CORO2B, MRPL52, PPP2R1A, PROC, CD1D, SFRP2, ALPK2, RPL34, RTN4R, CRLS1, SAR1A, C19orf44, BNIP3, YBX1, BMP5, TMEM53, ADTRP, PMF1-BGLAP, SSB, KCNU1, GNAI2, TMPRSS6, SYT7, PRR16, POLR2L, FBXO2, TMEM208, ENOX1, MZT1, RHOBTB2, RALY, ABCC12, CDC42EP3, KLHL25, VAC14, PSMG4, CTSL, SEC13, ASB10, FSCN1, RILPL1, LY6E, DOK1, POLR2G, CCDC102A, NEK6, FBXO10, MTUS2, TRIM32, LHX5, CTSB, LCAT, HLA-DRB5, DRP2, THY1, ZCCHC17, GZF1, COL1A1, SLC41A2, MFSD12, EIF5A, COLGALT1, BTBD6, CARD16, C8orf34, GDAP1L1, STXBP1, PODNL1, BEST3, PIGH, SF3A3, TMEM198, IAH1, PDE7A, CD300E, TCTN3, NUP85, ZNF580, ATP8A2, GNAS, SDC2, SLC25A1, MRPL1, COMMD6, CDX1, TM2D3, AP2M1, C1orf216, RPS3A, OSGIN2, LGALS12, FRMD5, SLAMF8, PPFIA4, RNF166, DHRSX, HOXC4, MSC, TUBA1A, SFXN3, TSEN34, WT1, COL6A2, MRPS23, TMEM234, OGG1, MSR1, HM13, RPL11, PSMA1, HVCN1, PACS2, SMIM20, WDR89, SOX11, TPI1, PTPMT1, TMEM101, ST6GALNAC6, SYPL2, NDUFC2, UCN2, SYS1, TK2, KATNAL1, POLR1D, WHR1, EMC10, EOLA1, ATP5IF1, CCBE1, CD300LB, NME2, AIMP2, FCGR2A, SLC11A1, PLXDC1, CRX, SRI, JMJD6, NAT9, GJC1, HK3, DARS1, LY6K, ZNF428, MGAT1, ALKBH3, TMEM121, CWC15, LYSET, ATAD3B, BCKDK, FKBP1A, TSPAN4, ACTN1, SLC38A6, OLIG2, LSM5, UQCC2, DHRS12, VTI1B, DCBLD1, CDC26, RPS25, RASD2, CYP27B1, FLRT2, NAV3, ZDHHC24, LMOD3, SLC29A3, BSG, TMEM9, SMOC1, MFAP2, ASGR1, PRKCSH, FHL2, CPXM1, ALOX5AP, CST6, ADAMTS16, ABCB8, COL18A1, CSF1, RFESD, KCTD12, PRELID1, MDGA2, UQCR10, VPS28, B3GNT4, ZNF579, PPP1R12C, CCK, RSL24D1, DALRD3, AMZ1, RNF14, DNAJC8, KLC1, LILRB4, ERCC1, PEA15, PTPRO, MZT2B, NME3, TMEM233, PFDN5, TXN2, TXNDC15, BCAP31, CISD3, PRSS56, ZNF692, MMP16, C22orf39, MIF, NPC2, EIF2B2, TUBB, DEF8, RWDD3, DAGLB, PARVG, VIPAS39, DEFB132, OAZ2, HS1BP3, LMAN2, RPS3, SPATS2L, PHYHIPL, KLK2, LYAR, JKAMP, FUNDC2, EXTL1, ACSF2, SIGLEC1, TMEM74B, PMP22, DBN1, COL13A1, ZFTRAF1, SNRNP70, OSM, GADD45G, FCGRT, MAPK12, CSPG4, SLC39A3, CCDC71L, SHANK1, QTGAL, SLC39A13, STARD3, FKBP3, SLC17A6, FAM43B, DMPK, CALD1, HEMK1, POFUT2, NUCB1, POLD4, TMEM150A, POU3F2, GNB1, ZNF444, ADAMTS6, ANAPC15, CCL13, PDIA3, SLC1A6, DDN, OSTM1, PPEF1, RPL26L1, NCLN, TTLL11, SPECC1, B4GALT3, TEX30, CRELD1, CEP57L1, WIPI2, PHC2, STX10, STIMATE, COL3A1, ADAM12, MSANTD1, CST3, WNT7A, TEX19, THBS3, MPO, FKBP7, PARP12, FN1, TAFA3, GEMIN8, STARD13, IMPDH1, CLPB, HSPA12A, CERS1, VEPH1, RWDD1, METTL5, TTPAL, KCND2, PDZD7, UBE2L3, UBA52, IL27, C1S, C8orf76, MUS81, SH3RF3, TRIM3, ADAMTS12, AMPH, ACVRL1, IFT20, SLC35F3, LMBR1L, APOF, HNMT, LILRB3, RNF220, NEU1, PEX14, TPM2, COL5A2, PLXNA3, LDB3, RPL32, LINGO1, UBE2QL1, TRMT61A, RPL22, LRPAP1, AGPAT4, TCF25, MYT1L, NSMCE1, POMP, MDFI, SCLY, MAPT, DOK2, BIN1, CPQ, HSF1, TCIRG1, P4HA2, CD300C, RPS17, PCBP4, LMCD1, KARS1, PHOX2B, CAPZB, HSF2BP, MYO18B, EMX2, GRP, SYP, EDA2R, ANKRD54, MAP7D3, ARFGAP1, FPR3, FABP7, IMP4, CSRP3, ITGB1BP1, CTU1, POFUT4, WTIP, RPS24, TIMP2, ZNF593, BAK1, HRCT1, DCBLD2, CD33, OLR1, PPP2R3C, VENTX, C3orf80, TBC1D19, CHN2, DPM2, CDH2, ENGASE, ACTC1, SCG5, CMKLR1, MYOM3, BRF1, GRINA, SNRPE, TMEM222, STX1A, PRPS1, CRIPT, EMC8, EIF2S2, TBX15, SART1, CNPY4, CCL3, NUP93, FAM3A, ORC5, PDIA4, H2AZ2, PXDC1, COPZ1, NFATC4, ST6GAL2, RIC8A, MTX2, CALR, MAGOHB, RTCA, ACTN2, SLC22A31, TRIM36, AP1S2, STAC, SERPINA6, SYNJ2BP-COX16, SCARF1, HIBADH, CLN5, COL5A3, CCDC102B, SERF2, SLC19A1, SH2D5, FLT4, DCUN1D5, STK32C, RHOD, GLRX5, PDPN, HAVCR2, CCDC116, C1R, ACP2, ENG, APLN, GRM4, HSPA5, TXNDC12, NUBP2, TENM3, TPD52L2, PSG1, SLC52A2, CDPF1, NPEPL1, CYP19A1, PIN4, TMEM26, POC1A, CMBL, ENTPD6, RPL36A, CPA4, CYGB, CDC25C, CYS1, NAA10, PSMA2, ERCC2, PRPF31, PNPLA4, PLEKHO2, SNTB1, HEXA, NRBP2, MTCH1, UCN, DPH5, DACT3, GABRD, TXNDC17, LOXL2, AP2A2, YIF1B, FSTL1, TREM1, IKBIP, CD163, SAYSD1, HMBS, CTLA4, MICOS10, ITIH4, MTFP1, FKBP8, ADAMTS14, WDR91, LARP6, ARF5, MRAS, PAEP, RPL37, TADA3, DGKZ, TRPA1, MSRB2, EI24, MXRA5, SRP14, MSRB3, EIF1AD, LYL1, SND1, CDH4, MARCKSL1, APBA3, SGIP1, PSMD9, KDELR2, IVNS1ABP, ZNF865, MYOD1, CCRL2, PPT2, SDF4, DAPK3, BEND6, SNAI1, CD80, SLC75A1, RANGRF, ITGA1, RRAGA, ATP5F1E, HAUS7, C1orf52, QTMAN, PGP, ZNF341, FEZ1, CNPY1, RASSF4, UBE2C, HLX, DNAJB2, KCNJ8, PRAF2, ASPNAT, KCNMB4, TMSB10, DSEL, PRKAR1B, STX2, MMP2, MZT2A, HECW1, MRPS33, ATAD3A, FEZ2, ANXA6, ASAH2B, VGLL2, TRIL, DCUN1D4, AKIP1, PABPN1, HTRA3, MRC2, JAGN1, TBL2, ARL3, LAMTOR5, RASSF1, OBP2A, TDRD9, BIVM, COA4, GJD2, SLC12A4, P4HA3, BET1, DVL1, NFE2, HSP90AB1, ST3GAL6
Column: 12672_2025_3784_MOESM2_ESM.xlsx-Table_S1-Unnamed_2

Genes (6): VKORC1, MCTS1, FBXO44, AP1M1, PARVB, SH2D2A
Column: 12672_2025_3784_MOESM2_ESM.xlsx-Table_S2-Table_S2_The_primer_sequence_of_the_putative_target_genes_for_RT-PCR

Paper: PMC12569267
